Paper: PMC10239517
Source: Rummagene, which extracts columns of genes from supplementary tables. Genes are given as human symbols even where the study used another organism, and not in the table's order.

Column: 41598_2023_35941_MOESM1_ESM.docx-0-Gene
Caption: 3 × SLC26A1, 1 × SLC26A7, 1 × SLC26A1 + SLC26A6 (Fig. 2B; Table **S1**)  Supplementary Information
Genes (5): SLC26A1 GRHPR AGXT SLC26A7 SLC26A6
